Paper: PMC5833693 (part 2 of 2)
Gene lists read by software from the paper's tables and supplementary files (Rummagene). Names were converted to human gene symbols, whatever the organism studied; row order is not kept.

Column: 41419_2018_332_MOESM5_ESM.xlsx-GM-CSF_M-CSF_and_DEX-Symbol
Caption: eight genes were regulated by all three conditions suggesting distinct gene expression profiles (Table **S4**)  Supplemental Table S4
Genes (8): POLR1F, BACH1, RABL3, CRELD2, NRG1, IFT74, STK11IP, HIPK2

Column: 41419_2018_332_MOESM5_ESM.xlsx-GM-CSF_and_DEX-Symbol
Caption: eight genes were regulated by all three conditions suggesting distinct gene expression profiles (Table **S4**)  Supplemental Table S4
Genes (25): BACH1, POLR1F, SLC11A1, HSD11B1, CD163, EGR2, LTB, CCL17, IL1RN, CRELD2, STK11IP, IL3RA, NRG1, LAMP1, RABL3, IFT74, NRP1, SPN, RUNX1, AQP3, HIPK2, MMP9, SLC7A11, ALOX5AP, TACSTD2

Column: 41419_2018_332_MOESM5_ESM.xlsx-GM-CSF_and_M-CSF-Symbol
Caption: eight genes were regulated by all three conditions suggesting distinct gene expression profiles (Table **S4**)  Supplemental Table S4
Genes (47): CDKN1C, OAT, RFFL, PECAM1, NRG1, HTRA2, STK11IP, MINK1, BACH1, CRELD2, SERPINF1, ASB7, THRAP3, CCR2, AGK, ASMTL, RAC2, SORL1, TRIM22, HMGB3, DHTKD1, ATP5MC3, NDUFC2, AARS2, RABL3, HBEGF, IFT74, PLA2G12A, ALDH2, CXCR4, POLR1F, ACY3, SIPA1L3, HTRA4, PAXBP1, TMED4, THBS1, ELK3, RCOR3, CCDC69, FN1, CXCL1, HIPK2, TOR3A, FANCL, TADA1, CEP97

Column: 41419_2018_332_MOESM5_ESM.xlsx-M-CSF_and_DEX-Symbol
Caption: eight genes were regulated by all three conditions suggesting distinct gene expression profiles (Table **S4**)  Supplemental Table S4
Genes (57): NTN1, VAT1, MERTK, HLA-DOA, COQ8B, ATP6V0A4, FERMT1, IFT74, HLA-DRB3, ARHGAP25, HIPK2, HLA-DPA1, BACH1, RABL3, SPNS1, RPAIN, HLA-DMA, ANGPT2, PRND, KRT7, C1orf115, ADAD1, IGFBP4, CIITA, SYNM, GNAL, PON1, ASPA, GRK5, SLAMF7, CKB, FCGR2B, GIMAP1, PPP1R11, DENND5B, SREBF1, SOCS3, METAP1, STK11IP, ALDH1L2, CEACAM6, HLA-DQB1, SPATA18, ANGEL1, ST8SIA4, HLA-DMB, NRG1, HLA-DRB5, BMP8A, GPR68, IL4I1, CRELD2, POLR1F, HLA-DQA2, WIPI1, CMTM7, VCF2

Column: 41419_2018_332_MOESM5_ESM.xlsx-GM-CSF_DEX_and_M-CSF_DEX-Symbol
Caption: eight genes were regulated by all three conditions suggesting distinct gene expression profiles (Table **S4**)  Supplemental Table S4
Genes (51): ZNF678, SIRT5, BTBD7, TWF1, F13A1, CXCL1, PRMT5, ALPK1, NME4, VOPP1, ZFYVE26, TEKT2, CCNG2, FAM111A, KMT2C, GRK5, SREK1IP1, PLEKHO2, TRIM33, RPL28, MINK1, MPP3, VAMP3, TYROBP, RAB27B, CXCL2, CBL, NUDT10, FAU, TRAK2, ASB7, AGK, VMA12, AGAP1, VAPA, STAB1, IL1R2, ARMC8, SENP2, CKB, NT5C3B, CBLN3, PLEKHM1, SNX21, TMEM65, AARS2, TP73, ARVCF, RNF215, RMND5A, SREBF1

Column: 41419_2018_332_MOESM7_ESM.xlsx-GENE_LIST-Symbol
Caption: with M-CSF and Dex found 328 (270 upregulated, 58 downregulated) differentially expressed genes (Table **S6**)  Supplemental Table S6
Genes (315): ARVCF, ETFA, RAB27B, ZNF276, BMI1, ZNF678, ACTR3, SPATA18, LTBP4, NME4, ABCC6, SPRED2, C1QBP, ZNF404, ACTG1, MPP3, LSM14B, HS3ST1, RFNG, CCNC, CCL7, HBEGF, SLAMF8, TPRG1, FANCI, FOXK1, DENND1B, SENP2, BTRC, ZFYVE26, RALGDS, NT5C3B, MAPKBP1, PTPRZ1, BAMBI, SELENOO, CCDC174, WNT5B, RPL28, F13A1, FABP5, ASB7, PNMA2, KRTAP8-1, TEKT2, AARS2, RNF215, CCT2, CLASP2, ARHGEF1, IDE, APRT, XRCC6, PEF1, FAM111A, KIF21B, TYW3, ACAP3, CBL, MAOB, NSD3, ANGPT2, RMND5A, CXorf38, TMEM158, PLAGL2, ECE2, RTKN2, BZW2, VAMP3, CCDC69, APMAP, TRNAU1AP, CXCL1, ASMTL, CSF2RA, TWF1, RFFL, LDHB, RAP1GAP, CCL17, MYO1C, RAD54L, NR1H4, PLAUR, EPB41L4A, UBE2E2, PLA2G7, CDK17, CACNA2D4, DENND5B, CUX2, LGALS14, GRK5, ADAMTS6, MS4A6A, DGKE, NRG1, CADPS2, FCN1, B9D2, TRAK2, TRIM22, GCNT3, DNAJC5, NF1, TOR3A, FANCL, APBB2, TATDN1, ADA, FCRLA, TPH1, HLA-DQB1, KMT2C, ORC6, ARHGAP25, NEMP1, THRAP3, TP73, ANGEL1, ZFP36L1, NDUFC2, HMGA2, CD160, PKHD1L1, PDE4B, PF4V1, HPCAL1, PKM, HTRA2, YWHAQ, VMA12, HLA-DMA, VAPA, HTRA1, SLC39A8, TTF2, PAXBP1, ZDHHC15, PLEKHM1, CHMP2B, SRXN1, TRIM33, SNX21, VSIG4, NDFIP1, C6orf62, CST6, AGK, GAD1, COG6, IFT88, CXCR4, PSMB3, CCNG2, CKB, TMEM65, MIDEAS, SLC12A9, KRTCAP3, MAEA, P4HB, POLR2F, ALDH1L2, BBC3, LCN1, HLA-DQB2, ENDOG, MLH1, NSD1, VCF2, GNAL, SLC9A9, WIF1, CEACAM6, SEMA4G, KCNN4, INAFM1, VARS1, ACY3, IL9, TREM1, JAML, CLBA1, CEP97, PPT1, ALPK1, TMED4, RPS3, H2AC16, RCOR3, MUS81, MYL6B, TFDP1, FN1, DHTKD1, SMURF2, CFAP157, VOPP1, ADAD1, CXCL2, ADCY3, ALDOA, SLC39A13, APIP, RNF5, AGAP1, FUCA1, IL1R2, HLA-DMB, CAVIN3, TFF3, SLC23A3, HLA-DRB5, PHTF1, H1-7, PPP1R11, MT2A, MINK1, CLTA, OAT, FKBP1A, ZC3H15, FAU, POLR1F, GOLM2, ANXA5, MYPOP, KSR2, DNAJA3, PUM1, ARMC8, DYNLL1, XCL1, DCAF8, GALNT11, HLA-DPA1, CLEC4A, B3GALT2, PIGG, CTSH, CBLN3, RAPH1, FLOT1, KMO, MYL6, ZNF579, PYCARD, KCTD2, DIAPH3, ENTREP3, SH3GL1, SLC43A1, NUDT10, SLC7A11, CEP135, PCGF2, CKLF, ARHGAP10, NUP58, CYTH4, UBE2D1, CMTM7, RAP1GDS1, PPIA, ZNF397, PLEKHO2, PNLIPRP2, BTBD7, CCL2, KCND2, PDCD2, G0S2, PRMT5, CITED2, CD74, TIMM23, FAM149A, STAB1, HMGB3, PON1, IGFBP4, KAT8, TES, SIRT5, KLK3, IL1B, CTSC, PDCL, SP140L, TPM4, TLR3, DIPK1A, ATP6V0A4, SGK1, STAC, MARCHF1, MGAT3, ELK3, CCDC57, GOLM1, HLA-DOA, PXK, ZCCHC3, ORM1, UBN2, QSOX1, RAPGEF2, ITGB8, SREK1IP1, SREBF1, THBS1, TYROBP, NEDD8

Column: 41419_2018_332_MOESM7_ESM.xlsx-UPSTREAM_REGULATORS-Upstream_Regulator
Caption: with M-CSF and Dex found 328 (270 upregulated, 58 downregulated) differentially expressed genes (Table **S6**)  Supplemental Table S6
Genes (376): AMBP, LYZ, RASSF1, HGF, NFKBIB, SART3, HTT, IL1RN, EZH2, BIRC5, SFTPD, F2R, CAMP, IL10, TLR5, JUN, CTSB, P2RX7, HSPB1, TLR2, ERBB4, NOD1, MVP, CNOT7, LGALS9, COL7A1, ELN, BIRC2, CREBBP, SP1, EDN1, BID, EBF3, SIGIRR, TNFSF13B, IFNLR1, PLPP3, SUCNR1, KLRC2, GPSM3, CCR2, IL27, WNT5A, RCHY1, IGF1, MIF, CTSG, OGG1, TNF, ANXA1, AIMP1, WWTR1, ASB9, DUSP1, IBSP, INSIG1, UCP2, IGK, MED24, ADORA3, SMAD7, KMT5B, IRX5, CLEC2D, CRY1, HAVCR2, CASP1, CXCL2, BCL2L11, CTNNB1, DDX5, SETDB1, BCL2, RIPK1, SDC4, PTAFR, PSEN1, TLR8, THRA, CRADD, CD72, EPAS1, BIRC3, BCL2L1, ITGB2, PTX3, ARHGAP21, MSR1, NLRP1, CXCL3, PTGER4, PHF2, GPBP1, HDAC1, SP3, TERT, CLIC4, EIF3E, PLA2G4A, C6, IRAK2, NOD2, PSEN2, FMR1, TWIST1, ESR2, NCOA4, MAP3K14, EHMT2, ARRB2, CCDC8, POPDC2, RELA, PROC, PDGFB, CRY2, RPL15, SQSTM1, RNF14, TUBB3, EPHX2, VAV3, SNAI2, IL4I1, TGM2, SPI1, IL1B, IL17A, TREM2, CIITA, EBF2, AGO3, TERF2IP, FGF2, H2AX, HNF1B, FCGR2A, TP53, TRADD, ADORA2A, RARRES1, MDM2, PTGS2, INHBA, DNMT1, RPL35A, IRAK4, ZC3H12A, LUM, THRB, PIAS4, VCP, CITED2, NDFIP1, FOSL1, RFX5, TICAM1, F2, TRAP1, COL2A1, NBEAL2, ERBB3, SPINT1, TNK2, F12, POR, ARNT, MAPKAPK2, STAT1, ADAM17, IL3, SELP, PTEN, BCL3, IRF4, RBM39, NR3C2, SIRT1, PHB1, SMAD4, IL36A, EGF, CD40LG, TYROBP, GNB1, CREBZF, PLCG1, TSC22D3, TP63, TIPE2, AIRE, TP73, IL25, STAP2, GNB2, IFNB1, SOCS6, ERG, KRAS, IL1R1, IRF8, BAG4, CD38, SREBF1, C1QTNF12, TRG, KLF2, NLRP12, CFB, CCT5, TRAF6, HNRNPA1, ICAM1, SLC7A11, STAT3, ZG16B, TFAP2A, ADORA2B, MED4, TGIF1, PILRA, BAG1, DYSF, CCNG1, EGR1, IL17F, THBS1, CXCL8, RNF31, CASP8, RAF1, JMY, APOA1, MAPK1, TSC22D1, CD164, CTCF, CD8B, DECR1, AKT1, LIPG, PPIF, COL3A1, ATG16L1, BRD7, IFNG, PDE5A, XDH, B2M, ANGPT2, RGCC, PDCD6, PRR13, MTOR, RAC2, EGFR, DAGLA, SOX4, SERPINE1, GLI2, TWIST2, F7, MMP10, ZEB1, CALCA, NRN1, COCH, RGS2, IL6R, IL32, SYK, EP300, NUB1, OSBP, CNR2, RET, ADA, NFKB2, MAPK14, DNMT3B, HTR6, BHLHE40, ACVRL1, HRAS, SMC3, PLAU, HIP1, IQCB1, TAC1, C5, ANGPT1, IGF2BP2, PTPRJ, PELI3, RGS10, RGS1, TLR1, TGFB1I1, PA2G4, IL19, ATP8A2, MET, CTBP1, MAP3K1, SF1, RAD21, OSM, HTATIP2, LPL, HMOX1, COL5A1, TREM1, SELPLG, PRDM1, DEFB1, FXYD5, MAPK13, ZNF224, DDX1, BPIFA1, PKD1, FAF2, SENP8, IL15, NOLC1, RBM17, AGO4, ATF3, TBL1X, PLCE1, SEMA4D, IL13, PRKAA2, HTR7, SMARCA4, CLEC7A, OSCAR, GAPDH, CDK8, RPL12, GJA1, NEUROG1, COL1A1, AHR, SCARB1, SIGLEC11, PGF, PLK1, F2RL1, PIM2, MYC, IL4, S100A6, CCN1, RPS19, CXCR4, IL6, CSF2, NLRC4, NAAA, NCR2, ACTN4, CCL5, SLC13A1, IL5, NFE2L2, SELL, APP, TNFSF12, STK40, TGFB1, LAMA3, MAPK3, STAMBP, BTG2, IFNAR1
